Paper: PMC6731062
Gene lists read by software from the paper's tables and supplementary files (Rummagene). Names were converted to human gene symbols, whatever the organism studied; row order is not kept.

Column: elife-42951-fig3-data2.xls-Sheet0-Unnamed_0
Caption: including glycolysis, tricarboxylic acid (TCA) cycle, and OXPHOS pathways (Figure 3—figure supplement 1 and **Figure 3—source data 2**)  Summary of proteins involved in energy metabolism including glycolysis, TCA cycle, and oxidative phosphorylation.Log2-transformed ratios in Rgs12 knockout versus wild-type BMMs at the indicated time-points of osteoclast differentiation. Blue shaded cells indicate p-values<0.05, green indicates downregulated proteins, and red indicates upregulated proteins
Genes (91): ACO1, ACO2, ALDOA, ALDOC, ATP5F1A, ATP5F1B, ATP5F1C, ATP5F1D, ATP5MF, ATP5MG, ATP5PB, ATP5PD, ATP5PF, ATP5PO, COX15, COX17, COX4I1, COX5A, COX6A1, COX6B1, COX7A2, COX7A2L, COXFA4, CS, CYB5A, CYC1, CYCS, DLD, DLST, ENO1, ENO3, FH, GAPDH, GPI, IDH3A, IDH3G, MDH1, MDH2, MT-CO1, MT-CO2, MT-ND1, MT-ND4, NDUFA10, NDUFA11, NDUFA12, NDUFA13, NDUFA2, NDUFA3, NDUFA5, NDUFA6, NDUFA7, NDUFA8, NDUFA9, NDUFAB1, NDUFB10, NDUFB11, NDUFB3, NDUFB4, NDUFB5, NDUFB6, NDUFB7, NDUFB9, NDUFS1, NDUFS2, NDUFS3, NDUFS4, NDUFS6, NDUFS8, NDUFV1, NDUFV2, OGDH, PFKL, PFKM, PFKP, PGAM1, PGAM2, PGK1, PKM, SDHA, SDHB, SDHC, SDHD, SUCLA2, SUCLG1, TPI1, UQCR10, UQCRB, UQCRC1, UQCRC2, UQCRFS1, UQCRQ
